Paper: PMC13704247
Gene lists read by software from the paper's tables and supplementary files (Rummagene). Names were converted to human gene symbols, whatever the organism studied; row order is not kept.

Column: v1.xml-Table_A1-Gene
Genes (16): EFNB2, SESN2, HERPUD1, SLC38A1, RGCC, SLC1A5, SLC7A5, CHAC1, SLC31A1, SLC7A11, ATF6, GOT1, CTH, PLIN2, SLC38A2, IGFBP2
